Paper: PMC9118144
Gene lists read by software from the paper's tables and supplementary files (Rummagene). Names were converted to human gene symbols, whatever the organism studied; row order is not kept.

Column: mmc2.xlsx-Table_S2-Unnamed_1; mmc2.xlsx-Table_S11-Unnamed_1
Genes (6): CPZ, CRPPA, FBXO5, MTRF1L, TSHR, USP53

Column: mmc2.xlsx-Table_S5-Unnamed_1
Genes (176): AASDH, ABCB11, ABCG5, ABCG8, ADORA2B, ALDH1A2, ALLC, AMPH, ANK2, AQP9, ARGLU1, ARHGAP39, ARHGAP42, BCL7B, BLOC1S2, BRSK1, C3AR1, CADM2, CAMK2D, CAMKMT, CAMLG, CCDC6, CD109, CDC14A, CDK6, CEP192, CERS5, CERS6, CHMP2B, CLRN2, CMAS, CNTNAP2, COBL, COX14, CPZ, CRACD, CRIM1, CRPPA, DAAM2, DBT, DDX46, DGLUCY, DHRS9, DPH5, DYNC2LI1, EEF1A1, EXTL2, FABP2, FAM184B, FBXO5, FOXM1, FSTL4, FTO, G6PC2, GLI3, GLOD4, GPR68, GPR78, GPR88, GRM7, GTF2A1, HDAC2, HEPACAM2, HMCN1, HS3ST5, IDS, INHBA, ITGB6, IVNS1ABP, JADE2, KAT2B, KCNK5, KCTD16, KHDRBS2, KIF26A, KIF6, KLHL4, LAP3, LARP4, LIMA1, LMX1B, LRPPRC, LRRC39, LRRFIP1, MACROH2A1, MAGI1, MAN1B1, MAVS, MED28, METTL14, MKS1, MLXIPL, MPLKIP, MTRF1L, MTURN, MVB12B, NCAPG, NELL1, NUP210, OLFM3, PANK2, PAPOLG, PCDH7, PDC, PDE5A, PGR, PIGV, PLA2G4A, PLA2R1, POU1F1, PP2D1, PPAT, PPM1B, PRKN, PRMT3, PRSS12, PSMD7, PTGS2, PTPRA, PTPRK, QDPR, RAB5A, RALGAPA1, RAMP1, RAMP3, REL, RGS17, RHNO1, RNF24, RPS6KA5, RTCA, RUNX2, SAPCD2, SAR1B, SASS6, SEC24A, SLC17A5, SLC26A7, SLC30A7, SLC71A1, SLIT2, SP4, SPC25, SPOCK1, SRBD1, ST6GALNAC3, SUGCT, SUPT3H, SWT1, TARP, TBL2, TEAD4, THEMIS, THSD4, TMEFF2, TMEM170B, TMEM196, TPR, TRMT13, TRPC6, TSHR, TSPAN9, TTC19, TULP3, UAP1L1, UBE2F, USP53, VAV3, VPS35L, VPS50, VPS53, WARS1, WDR25, WWP2, ZNRF2, ZSWIM7

Column: mmc2.xlsx-Table_S6-Unnamed_1
Genes (137): ABLIM2, ACOX3, ADAMTS17, ADARB1, ADCY1, ADGRL3, AGMO, AKAP6, APBA2, ARHGAP5, ATP13A4, B4GALT5, BEND6, BTG1, C21orf58, CACNA2D1, CACNA2D3, CAMK2D, CCSER1, CD8A, CDKN2AIP, CERS5, CERS6, CNTN5, CNTNAP2, COX14, CPZ, CRPPA, CRYBG2, DGKB, DHDDS, DHX15, DIP2A, DST, EML4, ENTREP2, EPHA3, EPYC, ETV1, FABP2, FBXO5, FEZ1, FKBP4, FUT9, GLS2, GPC5, GPR78, GTF2A1, HECW1, HMBS, HMGN4, IL1RAPL1, IMMP2L, ING2, IRX5, ITFG2, ITGB2, KCNMA1, KCNQ3, KCNQ5, KERA, KIAA0753, KMO, LARP4, LDB2, LIG1, LIMA1, LIN28A, LRMDA, LSS, LUM, MED31, MEGF11, MEOX2, MGAT4C, MMP16, MSH4, MTRF1L, NECAP1, NKAIN2, NPAS3, NR4A3, NTS, PAPSS1, PCDH15, PCLO, PCNT, PDE5A, PEDS1, PIGV, PITPNM3, POC1B, POFUT2, PTPN1, RABGGTB, RAMP3, RGS17, RIPOR3, RNF114, RPS6KA1, RWDD4, S100B, SALL1, SCN2A, SGCZ, SGF29, SH3TC1, SIK2, SLC13A5, SLC44A5, SLC9A8, SNAI1, SP4, SPATA2, SPRED2, SPTBN1, STAT1, STAT4, STX17, SUGCT, TAS2R4, TGFB3, TJP1, TRAPPC11, TRMT44, TSHR, TSNARE1, TTLL5, TXNDC17, UBE2V1, USP53, VPS11, VSTM2A, WSCD1, XAF1, YBEY, ZNF451

Column: mmc2.xlsx-Table_S7-Unnamed_1
Genes (24): ARID1A, CAMK2D, CDH12, CERS5, CERS6, CNTNAP2, COX14, CPZ, CRPPA, FABP2, FBXO5, GPR78, GTF2A1, LARP4, LIMA1, MTRF1L, PDE5A, PIGV, RAMP3, RGS17, SP4, SUGCT, TSHR, USP53

Column: mmc2.xlsx-Table_S9-Unnamed_1
Genes (319): ABCE1, ABTB3, AFF1, AHR, AK5, AKAP9, AMMECR1L, ANKRD1, ANKRD17, ANO1, ANO3, ANTXR2, AQP4, AREL1, ARFGEF2, ARHGAP12, ARL3, ASPHD2, ATAD1, ATL2, ATP1B1, ATP2B1, ATXN7, B4GALT6, BCL7A, BICD2, BIRC6, BMP2K, BMP7, BRF2, BTG1, C2CD2, CACNA2D1, CADM2, CBFB, CBX3, CCDC126, CCDC171, CCDC6, CCDC85A, CCND2, CCNT2, CDC27, CDC42, CDH13, CDK2AP1, CDYL2, CHKA, CIAPIN1, CLGN, CNOT6L, COL1A2, COL3A1, COX20, CPEB2, CPEB3, CREBZF, CSNK1D, CSNK1G1, CTTNBP2NL, DAB2IP, DCX, DENND5B, DESI2, DLG2, DNAH7, DYRK2, EBF3, EDNRA, EEA1, EI24, EIF4E, ELAVL2, ELFN2, EPC1, EPHA5, EPHB1, ERC1, EYA3, FAM114A1, FAM135A, FAM222A, FAM3C, FAM91A1, FAR1, FARP1, FBXO25, FBXO34, FEM1A, FHL5, FNTA, FOS, FST, FUT9, GABRA3, GABRG1, GALNT2, GGNBP2, GJA3, GLRB, GPBP1L1, GPR85, GPRC5B, GPX8, GRIK2, GRIN2A, GRM5, GSPT2, GULP1, H3-3B, HHIP, HMGN5, HMGXB4, HNRNPA2B1, HS6ST3, HYCC2, INSIG1, INTS6, ITCH, JAK2, JMJD1C, KAT6A, KBTBD3, KBTBD8, KCNA1, KCNA2, KCNG3, KCNH5, KCNH6, KCNV1, KDELR2, KIF2A, KIF3C, KIF5B, KLB, KRAS, LARP1, LARP4B, LDB2, LDLRAD4, LGI2, LGR4, LMO2, LNPEP, LONRF1, LONRF3, LRBA, LRRCC1, LSM14A, LTN1, MAGI3, MAN2A1, MAP2, MAP2K4, MAPK1, MAPK14, MBNL3, MDM4, MED26, MELK, MFF, MSANTD2, MSANTD4, MSI2, MYCBP2, MYO1B, NAA15, NCF1, NCOA2, NEO1, NF1, NFAT5, NFATC2, NFATC3, NLK, NOVA1, NUCLEOLIN, NUDT21, OGFRL1, OLA1, ONECUT2, OSBPL2, OSER1, PAK1, PALLD, PANK4, PCDH20, PCDH7, PDE3A, PDE3B, PDGFB, PEAK1, PHC3, PHF14, POU2F1, POU4F1, PPM1B, PPM1E, PPM1L, PPP2R5C, PPP3R1, PPP4R1, PPTC7, PRKG1, PROX1, PSD3, PTBP1, PTGER4, PTPN13, PUSL1, RAB11FIP2, RAB11FIP4, RANBP9, RAP2B, RASA1, RASAL2, RASD1, RASSF3, RBM12B, RDH14, REEP5, RET, RFX3, RGS9BP, RICTOR, RMND5A, RNF146, RNF150, RNF38, RNGTT, ROR1, RRAS2, RSBN1L, SAR1B, SATB1, SEH1L, SEMA6A, SENP7, SETD5, SH3PXD2A, SLC15A4, SLC16A1, SLC24A2, SLC24A4, SLC25A13, SLC25A37, SLC4A10, SLCO5A1, SLITRK6, SMNDC1, SNAP25, SNCA, SOCS4, SORBS2, SORL1, SOX6, SPAG9, SRSF3, SSBP2, SSX2IP, STAG1, STK39, STOX2, STRN, SURF4, SUZ12, SYT14, TAOK3, TASOR, TAX1BP1, TBC1D12, TBL1XR1, TBP, TCF12, TEAD1, TENM3, TFDP1, TGIF1, TLK2, TMEM117, TMEM131, TMEM170B, TMEM47, TNFRSF19, TNR, TNRC6A, TOP1, TRA2A, TRIM2, TRPS1, TSC22D2, TTC7B, UBE2E1, UBE3C, UBN2, UBTD2, USP15, USP8, USP9X, UTRN, UXS1, WDR26, WNK2, WT1, XKR4, YPEL5, ZBTB20, ZBTB43, ZC3H6, ZDHHC17, ZEB1, ZMYM2, ZNF106, ZNF302, ZNF341, ZNF532, ZNF652, ZW10, ZZZ3
